Paper: PMC9056107
Source: Rummagene, which extracts columns of genes from supplementary tables. Genes are given as human symbols even where the study used another organism, and not in the table's order.

Column: dmso-15-1293.nxml--Cytokine_pg_mL
Caption: vitreous cytokine levels in 36 PDR patients in the two groups are summarized in **Table 3**  Vitreous Cytokine Levels in the Early- and Late-Onset GroupsIL-1raIL-1βIL-2IL-4IL-6IL-8IL-9IL-10IL-13IL-17G-CSFIFN-γIP-10MCP-1MIP-1αMIP-1βRANTESTNF-αVEGF
Genes (12): CCL2, CCL5, CXCL10, IL10, IL13, IL17A, IL1RN, IL2, IL4, IL6, IL9, VEGFA
